Paper: PMC4863679
Source: Rummagene, which extracts columns of genes from supplementary tables. Genes are given as human symbols even where the study used another organism, and not in the table's order.

Column: main.nxml--Gene_symbol
Caption: Among the 53 transcripts tested in at least 70 children, 18 correlated with L:M (**Table 1**)  Summary of 18 transcripts correlated with L:MACP1AQP9BIRC3CD53CDX1DECR1DEFA6HLADRAIFI30LYZMUC12PIK3AP1REG1AREG3AS100A8SELLSITNF
Genes (17): CD53, BIRC3, DECR1, IFI30, AQP9, SELL, PIK3AP1, DEFA6, REG3A, ACP1, TNF, REG1A, SI, S100A8, CDX1, MUC12, LYZ
